Paper: PMC12143990 (part 3 of 4)
Gene lists read by software from the paper's tables and supplementary files (Rummagene). Names were converted to human gene symbols, whatever the organism studied; row order is not kept.

Column: 401_2025_2901_MOESM2_ESM.xlsx-S11-Unnamed_1
Genes (1962): ABCA2, ABCA3, ABCA8, ABCB6, ABCC10, ABCC8, ABCD4, ABCE1, ABHD10, ABHD12, ABHD17A, ABHD8, ABI1, ABLIM1, ABLIM3, ABR, ACAD8, ACAP3, ACBD7, ACIN1, ACKR3, ACOT13, ACOT8, ACOX3, ACSF3, ACTG1, ACTN1, ACTN2, ACTR1B, ACTR3B, ACYP1, ADAM11, ADAM15, ADARB2, ADCK1, ADCYAP1R1, ADD3, ADGRB1, ADGRB2, ADGRL1, ADGRL2, ADIPOR2, ADORA2B, AGAP1, AGAP2, AGAP3, AGFG1, AGRN, AGTPBP1, AHDC1, AHNAK, AIFM1, AIFM3, AIG1, AIP, AK1, AK3, AKAP10, AKAP11, AKIP1, AKIRIN1, AKR1C2, AKR7A2, ALDH1L1, ALDOC, ALKBH3, AMN1, AMPD2, AMPH, AMZ2, ANAPC11, ANAPC15, ANAPC16, ANAPC5, ANGEL1, ANGEL2, ANK2, ANK3, ANKRA2, ANKRD10, ANKRD11, ANKRD12, ANKRD13B, ANKRD13D, ANKRD16, ANKRD17, ANKRD24, ANKRD28, ANKRD39, ANKRD6, ANKRD65, ANKRD9, ANKS1B, ANKS3, ANKS6, ANLN, ANXA11, ANXA6, ANXA7, AOPEP, AP1AR, AP1B1, AP1S2, AP2B1, AP3D1, AP3S1, AP4M1, APBA2, APBB1, APLP1, APLP2, APMAP, APOO, APP, APPL2, APRT, APTX, AQP4, ARAP2, ARF3, ARFGAP1, ARFGAP2, ARFIP2, ARHGAP12, ARHGAP21, ARHGAP22, ARHGAP32, ARHGEF1, ARHGEF10, ARHGEF10L, ARHGEF17, ARHGEF2, ARHGEF25, ARHGEF37, ARL2, ARL6IP4, ARL6IP6, ARMC10, ARMCX3, ARMCX5-GPRASP2, ARPC4, ARPP19, ARPP21, ARRB2, ART3, ARVCF, ASH2L, ASIC3, ASL, ASPH, ASPHD1, ASPNAT, ATAD3A, ATG13, ATG4C, ATG7, ATG9A, ATL1, ATN1, ATOSA, ATP13A2, ATP13A3, ATP1B3, ATP2A2, ATP2B1, ATP2C1, ATP5F1C, ATP5MC2, ATP5ME, ATP5MK, ATP5PF, ATP6V0A1, ATP6V0C, ATP8A1, ATPAF2, ATXN1, ATXN2, ATXN7L3, AUTS2, AXIN1, AXL, AZGP1, AZIN1, B3GALNT1, B3GAT1, B3GAT3, B4GALNT4, BACC1, BAD, BAG6, BAIAP2, BAIAP3, BAX, BAZ1B, BAZ2A, BCAS1, BCAS2, BCCIP, BCL2L1, BCL7B, BCL7C, BCR, BCS1L, BDH2, BEGAIN, BEND6, BEST1, BET1, BET1L, BEX4, BICDL1, BICRA, BIN1, BLCAP, BLOC1S1, BNIP2, BOD1L1, BORCS8-MEF2B, BRD10, BRD7, BRD9, BRF1, BROX, BRPF3, BRSK1, BRSK2, BSCL2, BSDC1, BSN, BTN2A1, BTN3A3, BTRC, BUD23, C11orf58, C12orf57, C12orf76, C19orf53, C1QBP, C22orf39, C2CD2L, C2CD5, C2orf76, C4A, C6orf136, C6orf62, C8orf58, CA11, CA14, CABIN1, CABP1, CACNA1A, CACNG7, CACYBP, CADM1, CADPS2, CAMK1, CAMK2B, CAMK2D, CAMK2G, CAMK2N1, CAMKK2, CAMLG, CAMTA2, CANT1, CAPG, CAPN3, CAPRIN2, CARMIL2, CARNS1, CARS1, CARS2, CASC3, CASKIN1, CASP8AP2, CAST, CBLN2, CBR4, CBX7, CC2D1B, CCDC106, CCDC107, CCDC124, CCDC136, CCDC163, CCDC25, CCDC32, CCDC82, CCDC88A, CCDC92, CCM2, CCNB1IP1, CCNH, CCNL2, CCNQ, CCP110, CCSER2, CD22, CD47, CD82, CD99, CD99L2, CDC14B, CDC27, CDC42, CDIP1, CDK11A, CDK11B, CDK16, CDK18, CDK19, CDK2, CDK2AP1, CDK5RAP2, CDKN1C, CELF3, CELF6, CELSR2, CENPS-CORT, CENPX, CEP170, CEP290, CEP68, CERCAM, CERS1, CERS2, CERS4, CERS6, CES4A, CFAP410, CFAP68, CFC1B, CFI, CFL2, CFLAR, CHADL, CHCHD5, CHD1L, CHD2, CHD5, CHDH, CHI3L1, CHKB, CHL1, CHMP2B, CHMP3, CHN2, CHORDC1, CHP1, CHPT1, CHST7, CIAO2B, CIB1, CIB2, CIBAR1, CIRBP, CIT, CIZ1, CKB, CKLF, CKMT1B, CKS1B, CLASP1, CLASP2, CLASRP, CLBA1, CLCN6, CLDND1, CLIP1, CLIP2, CLK1, CLN3, CLPTM1, CLTA, CLTB, CMAS, CMC2, CMSS1, CMTM4, CNDP2, CNIH3, CNN3, CNNM3, CNOT1, CNOT2, CNOT6, CNTN1, CNTN2, CNTNAP1, COA5, COBL, COG1, COG6, COL16A1, COMMD3, COMMD4, COMMD6, COMMD8, COMMD9, COP1, COPA, COPB2, COPE, COPRS, COPS3, COPS7A, COQ7, COQ8A, CORO2B, COX14, COX16, COX20, COX6C, CPEB2, CPNE1, CPNE5, CPNE6, CPPED1, CPSF4, CPSF7, CPT1C, CRCP, CREM, CRIP2, CRLS1, CRYL1, CRYZ, CRYZL1, CSDE1, CSNK1D, CSNK2A1, CSNK2A2, CSNK2B, CTDP1, CTDSP2, CTNNBIP1, CTNND1, CTPS1, CTSB, CTSD, CUEDC2, CYB5R2, CYBC1, CYRIB, CYTH2, CZIB, DAAM2, DAB2IP, DACT3, DAD1, DALRD3, DAP3, DARS1, DAZAP1, DBN1, DBNDD2, DCAF10, DCAF11, DCAF15, DCAF8, DCLK1, DCTN1, DCTN3, DCUN1D2, DDA1, DDX24, DDX25, DDX39B, DDX42, DEMA1, DENND1A, DENND4A, DENND5A, DEPDC5, DESI1, DFFA, DGCR6, DGCR6L, DHRS12, DHRS4, DHX30, DHX36, DIMT1, DIO2, DLG1, DLG3, DLG4, DLGAP4, DMAC2, DMTN, DMXL1, DNAJC1, DNAJC13, DNAJC19, DNAJC9, DNM1, DNM1L, DNM3, DNMT1, DOC2A, DOCK1, DOCK10, DOCK3, DOCK4, DOCK9, DOLPP1, DPF2, DPH1, DPH7, DPP8, DPY19L4, DPY30, DPYSL2, DRC10, DRC8, DST, DTD1, DTNA, DTNB, DTWD1, DUS4L-BCAP29, DVL1, DYNC1I2, DYNLL1, DYNLL2, DYNLRB1, DZIP3, ECHDC2, ECHS1, ECI2, EEF1AKMT2, EEF1D, EFEMP1, EFHC1, EFHD2, EFR3B, EGFL7, EGLN1, EHBP1, EHMT1, EHMT2, EIF2A, EIF2AK1, EIF2AK4, EIF2D, EIF4A2, EIF4E2, EIF4E3, EIF4ENIF1, EIF4G1, EIF4G3, EIF5, ELAVL4, ELFN2, ELMO1, ELMO2, ELOB, ELOC, ELP2, EMC10, EMC2, EMID1, ENAH, ENDOG, ENOSF1, ENPP2, ENTPD6, ENTREP3, ENY2, EOLA1, EPB41L1, EPB41L2, EPB41L3, EPDR1, EPHB6, EPHX1, EPN1, EPN2, ERBIN, ERC1, ERCC1, ERI3, ERLEC1, ERLIN2, ERVK3-1, ETNPPL, EWSR1, EXD2, EXOC3, EXOC7, EXOSC2, EXOSC3, EXOSC9, EXTL1, FAAH, FAAP20, FAIM, FAIM2, FAM107A, FAM131A, FAM131B, FAM13B, FAM13C, FAM149B1, FAM153A, FAM162A, FAM168A, FAM184A, FAM193B, FAM204A, FAM216A, FARSB, FASTK, FASTKD4, FBH1, FBLN5, FBXO17, FBXO2, FBXO3, FBXO42, FBXO44, FBXO7, FBXO9, FBXW11, FCF1, FCHO1, FDPS, FECH, FEZ2, FGFR1, FHL1, FHL2, FHL3, FIP1L1, FIS1, FKBP2, FKBP8, FLNA, FLYWCH1, FMN2, FMNL1, FMR1, FOLH1, FOXRED1, FPGS, FRY, FSAF1, FSD1, FUBP3, FUZ, FXYD1, FXYD5, FYN, GAB1, GABARAPL2, GABBR1, GABRA5, GALE, GALNT18, GALNT8, GAREM2, GARNL3, GAS2L1, GAS7, GATD1, GCA, GCC2, GCDH, GDPD5, GFPT2, GFUS, GGA1, GGCT, GGH, GGT5, GIPC1, GIT1, GKAP1, GLI4, GLT8D1, GLYR1, GMFB, GMPR, GNAS, GNB1, GNG7, GNL1, GNPDA1, GOLGA3, GOLGA4, GOLGA7, GOLM1, GOLT1B, GPALPP1, GPAT4, GPBP1, GPCPD1, GPHRB, GPM6B, GPN2, GPR162, GPRASP2, GPS2, GPX4, GRIA1, GRIA2, GRIA4, GRIN1, GRIN2C, GRIPAP1, GRK3, GSDMB, GSDME, GSN, GSTA4, GSTM3, GTF2F1, GTF2H2C, GTF2H5, GTF2I, GTF2IRD2, GTF3A, GTF3C3, GTF3C5, GUCD1, GUK1, H2AZ2, HACE1, HAGH, HAPLN2, HAUS4, HBA1, HBP1, HCFC1R1, HDAC10, HDAC11, HDAC2, HDAC3, HDAC5, HDGFL3, HEMK1, HERC1, HES6, HEXA, HID1, HIF1A, HIF3A, HIGD1A, HINT3, HIP1R, HK1, HM13, HMBS, HMGB1, HMGN1, HMGN5, HNRNPA1, HNRNPAB, HNRNPC, HNRNPD, HNRNPDL, HNRNPM, HNRNPUL2, HP1BP3, HPCAL1, HPS1, HR, HRAS, HS1BP3, HSD17B14, HSD17B8, HSDL2, HSF4, HSPA12B, HSPH1, HTRA2, IARS1, IARS2, ICMT, IDI1, IDS, IFFO1, IFI27L2, IFNAR1, IFT172, IFT22, IFT25, IFT38, IFT46, IFT52, IFT81, IGSF11, IKBKB, IKBKG, ILF3, ILK, ILKAP, ILRUN, IMPDH2, INCENP, ING5, INIP, INO80C, INPP4A, INPP5A, INPP5F, INSIG1, INTS10, INTS11, INTS6, IP6K1, IP6K2, IQCB1, IQCE, IQCJ-SCHIP1, IQSEC1, IQSEC2, IRAK1, IRF3, ITGB1, ITM2C, ITPA, ITPK1, ITPKB, ITPR1, ITPRID2, ITSN1, ITSN2, IWS1, IZUMO4, JDP2, JMJD8, JOSD2, KANK1, KANK2, KANSL3, KAT2B, KAT5, KAT6B, KBTBD4, KCNC3, KCNH3, KCNMA1, KCTD1, KCTD17, KCTD3, KCTD8, KDM1A, KHDRBS2, KHDRBS3, KHNYN, KIAA0232, KIAA0319L, KIAA0408, KIAA0513, KIAA0930, KIAA1191, KIDINS220, KIF13A, KIF13B, KIF16B, KIF19, KIF1A, KIF21A, KIF6, KIFAP3, KIFC3, KLC1, KLHDC2, KLHDC4, KLHL20, KLHL21, KLHL22, KLHL5, KLHL7, KLRC2, KMT2C, KMT2E, KPTN, KSR1, LAMP1, LAMTOR3, LAMTOR4, LAP3, LARP1, LAS1L, LDB2, LDB3, LDLRAP1, LETMD1, LGALS1, LGALS9, LGI3, LGI4, LGMN, LHPP, LHX2, LIAS, LIG1, LIMCH1, LIMK2, LIN37, LIN7B, LIPA, LLGL1, LMO3, LMO7, LMTK1, LOC102724594, LPAR1, LRCH4, LRP1, LRRC14, LRRC20, LRRC24, LRRC42, LRRC4B, LRRC75B, LRRFIP1, LRSAM1, LSM14B, LTAP1, LTBP1, LTBP3, LTBR, LUC7L, LUC7L3, LY6E, LYNX1, LYPLA1, LYRM1, LYRM9, LZIC, LZTS2, LZTS3, M6PR, MACF1, MADD, MAG, MAGI1, MAGI2, MAGI3, MAL, MALSU1, MAOA, MAOB, MAP2K2, MAP2K4, MAP3K10, MAP3K7, MAP4, MAP4K4, MAP4K5, MAP7D1, MAPK11, MAPK3, MAPK8IP3, MAPK9, MAPRE3, MAPT, MARCHF2, MARCHF7, MARK2, MARK3, MARK4, MAST3, MATR3, MAX, MAZ, MBD1, MBD3, MBNL2, MBOAT2, MBP, MCAM, MCCC1, MCF2L, MCRIP1, MCRIP2, MCTP1, ME2, MEAF6, MED16, MED22, MED24, MED4, MEF2A, MEF2D, MEGF8, MEST, METTL2A, METTL5, MFF, MFSD12, MGAT1, MGLL, MGMT, MIA2, MIB2, MICAL1, MICOS13, MICU2, MID1IP1, MIF4GD, MIMS1, MINK1, MIS12, MKNK1, MKNK2, MKRN1, MLLT1, MLXIPL, MMAB, MMP24OS, MMP28, MNMIP1, MOB1A, MOBP, MOG, MON1A, MORF4L1, MORF4L2, MPND, MPRIP, MRO, MROH1, MRPL1, MRPL18, MRPL20, MRPL23, MRPL47, MRPL52, MRPL55, MRPL58, MRPS10, MRPS11, MRPS15, MRPS17, MRPS18A, MRPS18C, MRPS22, MRPS25, MRPS28, MRPS33, MSTO1, MT3, MTA1, MTA3, MTCH1, MTDH, MTERF2, MTFR1L, MTG1, MTHFD1, MTIF3, MTMR12, MTO1, MTSS1, MTSS2, MTX2, MVB12A, MX1, MXI1, MXRA7, MYBPC1, MYL12A, MYL5, MYO6, MYOM1, MYOT, MZT2B, N4BP2L2, NAA35, NAA38, NAB2, NABP2, NADK, NAGK, NAP1L1, NAP1L4, NAPB, NAT14, NAV1, NBN, NBPF12, NBPF14, NBPF8, NCALD, NCAM1, NCKAP1, NCKAP5L, NCLN, NCOA1, NCOR2, NDRG2, NDRG4, NDST2, NDUFA6, NDUFAF1, NDUFAF5, NDUFAF6, NDUFAF8, NDUFB5, NDUFC1, NDUFS1, NDUFS2, NDUFS4, NDUFS8, NECTIN3, NEDD8, NEK1, NELFE, NEMF, NEO1, NEURL4, NF2, NFASC, NFE2L1, NFIC, NFIX, NFKB2, NFKBIL1, NICN1, NIM1K, NIPSNAP2, NISCH, NKX6-2, NME2, NME4, NMNAT2, NMT2, NOL8, NOP56, NOSIP, NOSTRIN, NOTCH1, NOTCH2NLA, NOTCH2NLC, NOVA1, NPAS2, NPC1, NPDC1, NPIPA1, NPIPA5, NPIPA9, NPM1, NPM2, NPTN, NQO2, NR2C1, NRBP1, NRCAM, NRN1, NRSN2, NRXN1, NRXN2, NSMCE4A, NT5C, NT5DC1, NT5DC2, NTM, NUBP2, NUDT14, NUDT9, OAF, OARD1, OBSL1, OCEL1, OCIAD1, ODF2L, OGFRL1, OMA1, OPA1, OPALIN, ORAI3, OSBPL1A, OSBPL8, OXR1, P3H4, P4HA1, PABPC4, PACRGL, PACS2, PACSIN2, PAIP1, PALD1, PALM, PAQR6, PARD3, PARL, PARP6, PATL1, PATZ1, PAX6, PCBP2, PCBP3, PCBP4, PCCB, PCDH1, PCDH17, PCDHGC3, PCGF5, PCM1, PCMT1, PCNP, PCNT, PCNX3, PCSK6, PDAP1, PDCD10, PDCD2, PDCD4, PDCD5, PDCD6, PDE4DIP, PDE9A, PDLIM2, PDLIM7, PDP1, PDZD2, PDZD4, PEA15, PEAK1, PECAM1, PEG3, PELP1, PEMT, PET100, PEX16, PEX19, PEX26, PEX5, PEX5L, PFDN1, PFDN5, PFKFB3, PGS1, PHB2, PHC2, PHF1, PHF7, PHKG2, PHLDB1, PHPT1, PHYHD1, PHYKPL, PICALM, PICK1, PIDD1, PIGX, PIH1D1, PIK3C2A, PIK3C2B, PIKFYVE, PIP4P2, PIP5K1C, PIPOX, PITPNC1, PITRM1, PKD1, PKD2, PKDCC, PKIG, PKNOX1, PKP4, PLA2G6, PLBD2, PLD3, PLEC, PLEKHA5, PLEKHA6, PLEKHB1, PLEKHH3, PLEKHM2, PLP1, PLPPR1, PLSCR3, PLSCR4, PLXDC1, PLXNB2, PLXNB3, PLXND1, PMP2, PMPCB, PNISR, PNKD, PNKP, PNPT1, PODXL, POLB, POLL, POLR2F, POLR3GL, POMGNT2, POT1, PPARA, PPARD, PPCS, PPDPF, PPFIA1, PPFIA2, PPFIA3, PPFIA4, PPFIBP1, PPIA, PPIH, PPIL2, PPP1R12C, PPP1R15B, PPP1R1A, PPP1R2, PPP1R21, PPP1R26, PPP1R3F, PPP2R2B, PPP2R2C, PPP3CA, PPP3CC, PPP4C, PPP6C, PPP6R1, PPP6R3, PQBP1, PRCP, PRELID3A, PRKAA1, PRKAB1, PRKAR1A, PRKCSH, PRODH, PRPF18, PRPF31, PRPF40B, PRR13, PRRC2A, PRRC2C, PRRG1, PRUNE2, PSAT1, PSD, PSIP1, PSMA3, PSMB10, PSMB5, PSMB9, PSMC2, PSMC3, PSMC6, PSMD4, PSMD6, PSMD8, PSME1, PSME3IP1, PSPC1, PSTPIP1, PTGDS, PTK2, PTP4A2, PTP4A3, PTPA, PTPRD, PTPRF, PTPRK, PTPRS, PTPRU, PUF60, PUM1, PUM2, PVALB, PWWP2B, PWWP3A, PXK, PYGB, PYROXD1, PYROXD2, QDPR, QRICH2, QTRT1, R3HDM1, R3HDM2, RAB11FIP3, RAB15, RAB1B, RAB22A, RAB3GAP1, RAB40B, RAB40C, RAB4A, RABGGTA, RABL6, RAD51D, RALB, RALGAPA1, RALGDS, RALGPS1, RALY, RAN, RANBP3, RANBP3L, RANGAP1, RAP1GAP, RAPGEF1, RAPGEF3, RASA3, RASA4, RASGRF1, RASGRP2, RASIP1, RASSF2, RBFOX2, RBKS, RBM26, RBM3, RBM39, RBM5, RBM6, RBX1, RCHY1, RCN2, RELL2, REPS2, REX1BD, REXO1, RGMA, RGN, RGS12, RGS3, RHBDD3, RHOA, RHOC, RHOQ, RHPN1, RIC8A, RIF1, RILPL1, RIMS1, RMC1, RMDN1, RMP64, RNASET2, RNF114, RNF126, RNF14, RNF157, RNF181, RNF220, RNF31, RNF6, RNF8, RNH1, RNPS1, ROGDI, ROM1, RPAIN, RPL10, RPL10A, RPL23, RPL28, RPL41, RPL5, RPL6, RPL7L1, RPLP0, RPN2, RPP21, RPP40, RPS12, RPS3, RPS6KC1, RPS6KL1, RPS8, RPUSD1, RRAGB, RRN3, RRP1, RRP15, RRP8, RSPRY1, RSRP1, RTEL1, RTF2, RTN1, RTN2, RTN3, RTN4, RUBCN, RUFY3, RUNDC3A, RUSF1, RWDD1, RWDD3, RXRB, S100A13, SAC3D1, SAMD4A, SAP30BP, SAP30L, SARNP, SARS1, SAT2, SBDS, SBF1, SCAF1, SCAMP3, SCARA3, SCARB1, SCGB2B2, SCOC, SCRIB, SCYL1, SDCCAG8, SDF2, SDHA, SDHAF4, SDR39U1, SEC14L1, SEC16A, SEC31A, SEC62, SECISBP2L, SELENOO, SELENOW, SEM1, SEMA4D, SENP2, SENP6, SEPTIN10, SEPTIN11, SEPTIN5, SEPTIN8, SERINC3, SERP2, SESTD1, SETD4, SETD5, SETD6, SETMAR, SEZ6L2, SFI1, SGCE, SGF29, SGK1, SGSM2, SGTB, SH2B1, SH2D3C, SH3BGR, SH3BP2, SH3BP5, SH3GL3, SH3GLB1, SH3GLB2, SH3KBP1, SHANK1, SHANK3, SHMT1, SHTN1, SIGIRR, SIPA1L2, SIRT2, SIX5, SLC12A9, SLC22A17, SLC22A23, SLC25A14, SLC25A19, SLC25A25, SLC25A28, SLC25A29, SLC25A3, SLC25A39, SLC25A40, SLC25A48, SLC25A6, SLC27A1, SLC2A8, SLC35F6, SLC35H1, SLC37A4, SLC38A3, SLC39A11, SLC39A13, SLC4A10, SLC66A1, SLC66A2, SLC6A8, SLC8A2, SLCO1A2, SLCO1C1, SLCO4A1, SLIRP, SLK, SLMAP, SLTM, SMAD6, SMARCB1, SMARCC2, SMARCD3, SMG6, SMG7, SMG9, SMIM19, SMIM29, SMN1, SMN2, SMS, SMYD3, SNAP25, SNAP47, SNAP91, SNCA, SNRNP70, SNRPD1, SNRPG, SNRPN, SNU13, SNUPN, SNX2, SNX22, SNX5, SOBP, SOCS7, SOD1, SORBS1, SORBS2, SP2, SPACA6, SPAG16, SPATS2L, SPDL1, SPECC1, SPECC1L, SPHK2, SPIDR, SPINDOC, SPOCK1, SPOCK3, SPP1, SPPL2B, SPSB3, SPTAN1, SRC, SRCIN1, SREBF1, SRM, SRP19, SRPK2, SRRM1, SRSF1, SRSF10, SRSF3, SRSF5, SRSF7, SSBP3, SSBP4, SSR1, ST18, ST3GAL3, ST3GAL5, ST3GAL6, ST6GALNAC6, STARD10, STARD3NL, STARD4, STIP1, STK24, STK25, STMN2, STMN4, STOML1, STRADA, STRIP1, STRN4, STX2, STX4, STXBP1, STXBP3, STXBP6, SULF2, SULT1A4, SUMO1, SUN1, SUPT5H, SURF1, SVBP, SYAP1, SYMPK, SYNE1, SYNGAP1, SYNGR1, SYNGR2, SYNJ1, SYNJ2, SYP, SZRD1, TAB3, TACC1, TACC2, TAF15, TAF1D, TALDO1, TAMALIN, TAOK2, TARP, TATDN1, TATDN2, TATDN3, TBC1D17, TBC1D20, TBCB, TBCD, TBCE, TBK1, TCAF1, TCEA2, TCEAL4, TCF25, TCF3, TCFL5, TCOF1, TEAD2, TELO2, TENT2, TERF1, TESC, TESK1, TESPA1, TEX26, TEX261, TFE3, TFEB, TFG, TFR2, TFRC, THAP4, THAP7, THNSL2, THTPA, TIMM44, TJAP1, TJP1, TK2, TLE4, TLK2, TLN1, TM2D1, TM6SF1, TMC6, TMCC1, TMCC2, TMEM107, TMEM125, TMEM128, TMEM129, TMEM134, TMEM14B, TMEM151B, TMEM18, TMEM184B, TMEM222, TMEM230, TMEM259, TMEM278, TMEM42, TMEM59, TMEM63A, TMEM63B, TMEM69, TMEM91, TMEM9B, TNFRSF25, TNFSF12, TNK2, TNNT2, TNPO2, TNRC18, TNS2, TNXB, TOGARAM1, TOMM34, TOMM40L, TOP2B, TOP6BL, TPCN1, TPD52, TPD52L1, TPD52L2, TPM1, TPM3, TPM4, TPR, TPRA1, TPRN, TRABD, TRAF3, TRAK2, TRAPPC12, TRAPPC2L, TRAPPC3, TRAPPC6A, TRAPPC6B, TREX1, TRIM2, TRIM33, TRIM37, TRIM46, TRIM47, TRIM9, TRIQK, TRMT11, TRMT61B, TRMU, TRPM2, TSC2, TSC22D2, TSC22D3, TSC22D4, TSEN54, TSPAN14, TSPAN15, TSPAN31, TSPO, TSPOAP1, TTC19, TTC3, TTL, TTLL3, TTLL5, TTLL7, TTYH3, TUBB4A, TUBG2, TXNDC17, TXNL4A, U2AF1, U2AF2, UBAC1, UBAC2, UBAP2L, UBE2B, UBE2D3, UBE2D4, UBE2J2, UBE2L6, UBE2V1, UBL5, UBP1, UBQLN1, UBTF, UBXN11, UFD1, UGP2, ULK3, UPF3A, UPP1, UQCR10, USF2, USP12, USP14, USP19, USP20, USP34, USP40, USP47, UTP18, UTP6, UXS1, VCF1, VEGFB, VIPR1, VKORC1, VMA22, VPS16, VPS26A, VPS26C, VPS28, VPS29, VPS35, VPS41, VPS45, VRK1, VSTM2A, VSTM2B, VWA1, WAC, WASHC2C, WASHC4, WBP1, WBP2, WBP4, WDFY3, WDR11, WDR18, WDR44, WDR81, WDR83, WHAMM, WIZ, WNK1, WNK2, XPA, XPO1, YDJC, YIPF2, YIPF4, YJEFN3, YKT6, YWHAE, YY1AP1, ZBED11, ZBED5, ZBTB7A, ZC3H18, ZC3H7A, ZCCHC10, ZDHHC11B, ZDHHC16, ZDHHC3, ZDHHC6, ZDHHC8, ZFAND1, ZFYVE19, ZFYVE21, ZFYVE27, ZMIZ2, ZMYND11, ZNF135, ZNF138, ZNF189, ZNF207, ZNF226, ZNF277, ZNF302, ZNF316, ZNF320, ZNF335, ZNF365, ZNF383, ZNF384, ZNF385A, ZNF415, ZNF417, ZNF438, ZNF517, ZNF577, ZNF598, ZNF655, ZNF662, ZNF688, ZNF692, ZNF718, ZNF721, ZNF765, ZNF821, ZNF83, ZNF853, ZNF91, ZNF92, ZNF98, ZSCAN18, ZSWIM8, ZSWIM9, ZW10

Column: 401_2025_2901_MOESM2_ESM.xlsx-S12-Unnamed_1
Genes (111): ABLIM1, ACTL6B, ADGRL2, AP1B1, AP3D1, ARF3, ARFIP2, ASPH, ATP1B3, ATPAF1, BEGAIN, C4B, CADPS2, CALML4, CAMK2G, CBR4, CCDC136, CD82, CHD1L, CIBAR1, CLBA1, COMMD6, COPB1, CPEB2, DCTN1, DDR1, DDX19B, DIMT1, DMTN, DNM1, DPCD, ERC1, ERI3, FAM107A, FAM120AOS, FAM131A, FBXO2, FCGR3A, FMNL1, FUBP1, GNAS, GOLM1, GRIN1, GSDME, GSN, HBA1, HM13, IFT22, IL32, ILRUN, KCNIP2, KCNMA1, LRRC4B, LTBP4, MAP3K5, MAP4K4, MCRIP2, MPP1, MRPS11, NBPF12, NCOR1, NMNAT2, NOP56, NRCAM, OPALIN, OSBPL6, PCDHGC3, PDE4DIP, PDLIM2, PDZD4, PFKFB3, PHF2, PHKG2, PLEC, PLEKHB2, PLP1, PPFIA1, RAI2, RAP1GAP, RASA4B, RNF157, SEPTIN11, SERP2, SGIP1, SH3KBP1, SLC25A25, SLC9A7, SMN2, SNAP91, SNX2, SSR1, ST6GALNAC6, STK25, STMN2, STXBP1, SULT1A2, SYNJ1, TBC1D17, TCFL5, TESPA1, TLE5, TNK2, TNXB, TPD52L1, TPD52L2, UTP6, VPS29, WASF3, WRAP53, ZBED11, ZNF410

Column: 401_2025_2901_MOESM2_ESM.xlsx-S18-Unnamed_1
Genes (99): ABCB6, ACBD7, ACTR8, ADAM15, ADK, AHNAK, AIFM3, AKAP11, AKR1C1, ANK2, ARHGEF4, ATP2A2, ATP5MF, BAIAP2, BRAT1, BRD8, BRSK1, BRWD1, CADPS2, CAMK2A, CAMTA1, CCDC136, CELF5, CLIP1, CLIP2, CLTC, COG1, COP1, CPLANE2, CREB1, CYLD, DCTN1, DGKQ, DMTN, ELAVL3, ELMOD1, EPB41L1, FAM107A, FRS3, FXYD1, FYN, GABRG2, GAS2L1, GPR108, GRIN1, GSKIP, GTF2H2, GTF3A, IGFBP2, KCNAB2, KCNN1, LONP2, LRRC28, MAD1L1, MAL2, MAP4K4, MBP, METTL26, MICALL2, MOK, MORF4L2, MT3, MTHFR, MYL6, NBPF14, NDRG4, NDUFB6, NOTCH1, NPIPA9, PDZD4, PHF2, PKNOX2, PLIN5, PNKD, PRKCB, PTDSS2, PTP4A2, RAP1GAP, RBFOX2, RPAP1, RPS24, SBF1, SFXN1, SHTN1, SNAP25, SPOCK1, SSBP4, ST6GALNAC5, STMN2, STOML1, STXBP1, TNS1, TPM3, TPRN, TTC3, URI1, YWHAE, ZNF302, ZNF605

Column: 401_2025_2901_MOESM2_ESM.xlsx-S19-Unnamed_1
Genes (93): ACBD7, ACSF2, ACTL6B, AKAP17A, ARHGAP21, ATP1B3, AXIN1, AXL, BABAM1, BRSK1, CADPS2, CALD1, CALML4, CDK11A, CDK2, CLTA, DGCR6, DMTN, ELAPOR2, ERMP1, FAM20C, FAM221A, FHL1, GBA1, GOLGA8B, GOLM1, GUK1, HHATL, HMGN1, HPS1, JAKMIP1, KCTD17, LDB3, LMBRD1, LRRCC1, LYPLA1, M6PR, MAP4K4, MAPDA, MCCC1, MFHAS1, MGAT4B, MMP28, MT3, NPIPA9, NPIPB4, NPIPB8, PCDHGC3, PDE4DIP, PDZD2, PHLDB1, PLPP1, PPP6R3, PRCP, PRIMA1, PRKACB, PRX, PSAP, PTDSS2, PTPN23, RAP1GAP, RASA4, RBFOX1, RHOBTB3, RIC3, RPL22, RWDD1, SARAF, SEMA4D, SH3GLB2, SLC35E2B, SLC39A11, SLC43A2, SLC50A1, SLCO1C1, SNX2, SNX21, SPP1, ST3GAL5, STARD10, STMN2, STXBP1, SYT17, TPCN1, TRMU, TSPAN13, UBAP2L, VPS39, WDR59, WDR91, XPO6, ZNF397, ZNF605
